Gene lists read by software from the paper's tables and supplementary files (Rummagene). Names were converted to human gene symbols, whatever the organism studied; row order is not kept.

Genes (27): AGT, AKAP7, ANPEP, ANXA4, CD53, DLC1, FGFR4, FOS, GABARAPL1, GATM, HP, ITGA2, MFAP4, PDK4, PIM2, PON1, RBP4, RGS2, SCD, SERPINA7, SERPINB1, SLC13A2, SLC27A2, SLC3A1, SLC5A1, SYTL4, TTR
Column: 41598_2017_13815_MOESM2_ESM.xls-Sheet1-Unnamed_1
Caption: Supplementary Table 2

Paper: PMC5645375
